Paper: PMC8161695
Gene lists read by software from the paper's tables and supplementary files (Rummagene). Names were converted to human gene symbols, whatever the organism studied; row order is not kept.

Column: tvst-10-6-34.nxml--Gene
Caption: number of protein altering mutations, 11 were shared between the tumor and cell line (**Table 2**)  Shared Protein Altering Mutations in the Cell Line and TumorHRNRIGFN1PAPOLGARFIP1PCDHGA1ACSM1FAM187AMUC16SMS
Genes (9): ACSM1, ARFIP1, FAM187A, HRNR, IGFN1, MUC16, PAPOLG, PCDHGA1, SMS
